Paper: PMC11148548
Gene lists read by software from the paper's tables and supplementary files (Rummagene). Names were converted to human gene symbols, whatever the organism studied; row order is not kept.

Column: can-23-3298_supplementary_tables_suppst1-11.xlsx-Supplementary_Table_S9-Unnamed_5
Genes (10): AHCYL1, MET, RRM2B, BICC1, WAC, CBX5, SHROOM3, ETV6, INA, TFPT

Column: can-23-3298_supplementary_tables_suppst1-11.xlsx-Supplementary_Table_S11-Unnamed_1
Genes (16): PROX1, BCAM, MLF2, LCP1, GBP4, HMGB2, AMPD3, GDAP1, AKR1B1, HCK, AKR7A2, ECHDC1, IGF2BP3, TOP2B, JAG1, SH3BP1
